Paper: PMC12789568
Source: Rummagene, which extracts columns of genes from supplementary tables. Genes are given as human symbols even where the study used another organism, and not in the table's order.

Column: 41419_2025_8212_MOESM2_ESM.xlsx-Supplemental_Tables_3-Unnamed_11
Genes (26): TET2 NEFH ALPP NCOA3 KIF7 MUC12 PHIP RHOA FAT4 TATDN2 EZH2 CD28 LSR DNMT3A GPD2 SCAF1 EPC1 PLCG1 NEIL3 ZNF579 HIVEP1 PAPLN MPRIP PDE4DIP CNOT4 MUC17

Column: 41419_2025_8212_MOESM2_ESM.xlsx-Supplemental_Tables_7-Unnamed_1
Genes (285): LRP1 S100A9 GLUL IDO1 WARS1 PLAU MT1G STEAP3 SIGLEC10 DMXL2 ACSL1 PLA1A C1QC CCL5 MAP3K5 APOC1 CXCL9 CCL3L1 TBC1D2 IL27 CCL4 PDE4B IGF2R PRG4 CTSL SULT1C2 CD33 METRNL CFD GK TNS3 S100A8 GNA15 TGM2 LILRB3 EXOC3L4 SERPINE2 CCNB1 KCNMA1 SLC1A3 LYZ ID2 PILRA MT2A FNIP2 CXCL13 ALOX5AP CXCR3 CCL26 SCPEP1 IGSF6 SNX10 LGALS3 HLA-DMB PLXDC2 CD163 LYN CYP27B1 CXCL11 POLR3G CTSD SCIMP PIK3AP1 CD40 ARHGEF4 CR2 SLC31A1 P2RX7 SH3PXD2B SLC31A2 GM2A APBA2 HK3 OSCAR MT1H CCR1 TLR2 CHCHD6 STOM C3 CTNND2 ASCL2 MREG BRI3 ATP6V0A1 CPM SLC39A8 GPNMB HAMP PLTP GLA TNFSF13B BIK CCRL2 CCL3 STAT1 CCL17 MYL9 SERPINA1 ADGRE2 ORM2 LILRB4 MFSD1 NFAM1 PLA2G7 HLA-DQA1 CCL2 MGLL CSF3R EGR2 FCAMR PSAP MT1E C1QA CLEC12A MYLIP MPEG1 CEBPB IL1RN FCGR2A CD300LF SIGLEC15 FTH1 PDCD1 C3AR1 MT1X CHIT1 CSTB FPR1 TLR8 ETV7 TMEM218 HTRA4 CAPG SIGLEC1 GPR137B RAB20 SLAMF8 CTSB TBX21 HCK GPR153 TRPM2 ORM1 HSD11B1 NFASC DRAM1 CCL22 SGK1 TXN GBP4 FTL TMIGD2 NCF1 ALOX15B TCN2 FUOM EMILIN2 CCR5 MARCO SECTM1 GATD3 RNF144B ALDH1A1 FPR2 CLEC2B ANKRD22 COXFA4L3 HEXB CPVL TMEM140 HLA-DRB5 ACP5 GRN MPP1 PSTPIP2 SLC8A1 LGMN FCGR1A SLC15A3 CXCL10 KYNU CLEC4E TFRC FCGR3A NUPR1 PLBD1 SGTB PGD SIGLEC9 CD68 MYOF TSPAN33 PLAUR CXCL16 CD83 SLAMF7 PTPRJ CXCR6 LRRC25 ASAH1 GPX3 SRC LTA4H IL10 ALPK2 SLAMF1 S100B APLNR GZMB IL18BP RARRES1 RTN1 CHI3L1 CTSS LILRB2 PLD3 CD72 CD274 AQP9 GBP1 BCL2A1 SLC39A11 FCER1G LHFPL2 FBP1 GBP5 CREG1 NCF2 SOD2 FLVCR2 LRRK2 IFNG PLAT CD8B GCH1 RNF130 MAL PADI2 FAM20C RBM47 ADRA2A APOC2 NPFFR1 HOXB2 VNN1 ALAS1 TYROBP PTAFR SLC29A3 CES1 CD14 PLXNC1 ZNF385A MOSPD2 ATP1B1 CYP27A1 SERPING1 CYBB C2 APOL3 C1QTNF1 C1QB ADAMDEC1 CCL4L2 VSIG4 SDCBP FGL2 B4GALT5 CD7 IFI30 HLA-DRB1 CXCL14 PLAAT4 MGAT4A HLA-DQA2 MNDA LIPA FCER2 GNS ITGB2 LAG3 CRIM1 MT1M GNG10

Column: 41419_2025_8212_MOESM2_ESM.xlsx-Supplemental_Tables_10-Table_S10_Module_genes_for_neoplastic_trajectory_analysis
Genes (75): TLR8 SERPINA1 GNLY RGS13 CD163 HLA-B MT1G C1QA CES1 S100A9 PILRA RUBCNL CD79B CYP27B1 FCER2 HSD11B1 CD19 APOC2 ALOX15B CHIT1 NKG7 CXCL16 GPNMB FTL PADI2 BLK GZMB CD74 ANKRD22 HLA-A B2M NEIL1 APOE ELL3 FTH1 FCAMR NIBAN3 HLA-DRB5 PAX5 BCL7A FBP1 IRAG2 TMSB10 ALOX15 SERPINA9 MS4A1 MEF2B ACTB FCGR3A VPREB3 COXFA4L3 CD22 CD79A C1QB MT1H CCL17 MYOF AICDA S100A8 CLEC4E IDO1 CR2 TNFRSF13C TCL1A HLA-DRA FCGR1A CXCL9 FCRLA EEF1A1 CTNND2 ORM1 FPR1 CCL19 CCL26 GBP5
